Paper: PMC7726321
Gene lists read by software from the paper's tables and supplementary files (Rummagene). Names were converted to human gene symbols, whatever the organism studied; row order is not kept.

Column: Table_1.DOCX-0-Genes
Caption: 60°C for 30 s. The primer sequence of mRNA for qPCR are available in **Supplementary Table S1**  The primer sequence of mRNA for qPCR in article  Click here for additional data file
Genes (7): RNF183 TFF1 PGR GAPDH ESR1 XBP1 FOXA1

Column: fgene-11-595733.nxml--Gene_markers
Caption: of immune infiltration of clinical samples, the purity of the relevant analysis was adjusted (**Table 1**)  Correlation analysis between RNF183 and relate genes and markers of immune cells in TIMERCD8ACD8BCD3DCD3ECD2CD19CD79ACD86CD115CCL2CD68iNOSIRF5COX2CD163VSIG4MS4A4ACD66bCD11bCCR7KIR2DL1KIR2DL3KIR2DL4KIR3DL1KIR3DL2KIR3DL3HLA-DPB1HLA-DQB1HLA-DRAHLA-DPA1BDCA-1BDCA-4CD11cT-betSTAT4STAT1IFN-γTNF-αGATA3STAT6STAT5AIL13IL21STAT3IL17AFOXP3CCR8STAT5BTGFβPD-1CTLA4LAG3TIM-3GZMB
Genes (44): HLA-DRA CD19 GATA3 IL21 CSF1R CD8A IL17A CTLA4 HLA-DPA1 STAT3 GZMB HLA-DPB1 CD2 VSIG4 CCL2 STAT4 KIR3DL2 STAT5B KIR3DL3 STAT6 STAT5A LAG3 FOXP3 HLA-DQB1 CD86 KIR3DL1 CEACAM8 MT-CO2 CD79A IL13 KIR2DL4 KIR2DL3 IRF5 CD8B CD3D CD3E CCR7 CCR8 CD68 KIR2DL1 MS4A4A CD163 STAT1 TBX21
